Paper: PMC7492388
Gene lists read by software from the paper's tables and supplementary files (Rummagene). Names were converted to human gene symbols, whatever the organism studied; row order is not kept.

Column: fonc-10-01498.nxml--Fold_change_Tumor_vs_Non-tumor
Caption: and a 3.3-fold increase in IL1A in AA patients when compared to CA patients (**Table 2**)  Cytokines detected in AA tumors*IL8IL1BIL1AIL11IFNG
Genes (5): IL1A, CXCL8, IFNG, IL1B, IL11
